Paper: PMC6031710
Gene lists read by software from the paper's tables and supplementary files (Rummagene). Names were converted to human gene symbols, whatever the organism studied; row order is not kept.

Column: fimmu-09-01380.nxml--Gene_symbol
Caption: TEC 1A3 AIREhi cell lines was determined using the Affymetrix Human Genome U133 Plus **2**  List of genes identified to be regulated in an autoimmune regulator (AIRE)-dependent manner in this study and showing at least one other study and analyzed in validation by QPCR and RT-PCRUpregulated genesAIRECAMK2BaCCL3CCL5aCEACAM1IL6KRT14KRT17LEFTY2OAS3Downregulated genesDUSP4MAGEB2TCEA1
Genes (13): AIRE CAMK2B CCL3 CCL5 CEACAM1 DUSP4 IL6 KRT14 KRT17 LEFTY2 MAGEB2 OAS3 TCEA1

Column: table_1.xls-Sheet1-Gene_Symbol_Human
Caption: SYBR® Green PCR (Applied Biosystems) and each of the primer pairs listed in Table **S1**  List of differentially expressed genes identified in t-test comparison of microarray data (P ≤ 0.05 with Benjamini–Hochberg correction) generated from TEC 1A3 AIRElo cells and TEC 1A3 AIREhi cells (GSE35244)  Click here for additional data file
Genes (434): ABAT ABCA13 ABHD14A ADAM19 ADH4 ADI1 ADTRP AKAP14 AKR1C1 AKR1C2 AKR1C3 ALCAM ALDH1A1 ALDOB ALOX15 ANAPC5 ANGEL1 ANK3 ANLN AOX1 AP1S3 APOD AQP1 AQP3 ARHGAP18 ASPH ASRGL1 ATAD2 ATP13A3 ATP2A2 ATP2B2 AURKA B9D1 BACE2 BAMBI BCL11A BCL2A1 BID BLM BMF BORA BPNT2 BST2 C1orf21 CA13 CA4 CABLES1 CACNA2D2 CACNG5 CADM1 CAMK4 CAMP CAT CCDC18 CCN2 CCNA2 CCT3 CDC42EP3 CDCA5 CDCA8 CDH5 CDK2AP1 CDKN1C CENPF CEP128 CEP152 CEP68 CFAP298 CHEK2 CILP CIPC CKS2 CLCA2 CLGN CLMN CLN8 CMAS CNTN2 COL14A1 COL1A1 COL6A1 COL9A3 COMP COQ2 CPM CPNE2 CPS1 CRTAC1 CRYAB CTH CXCL2 CYP1B1 DAG1 DCBLD2 DDAH1 DDX60 DENND5B DEPTOR DLK1 DLL1 DNA2 DNAH1 DNAH2 DNAJA4 DNM1 DNMT3B DPY19L1 DPY19L3 DPYD DRAM1 DROSHA DSCC1 DTL DTX3L DUSP16 DUSP9 DYNLL1 DYNLL2 DZIP3 E2F6 EBF3 ECM1 EIF2AK2 ELL2 EMP2 ENPP2 EPDR1 EPS15 EREG ERI2 ERMP1 ESM1 ETNK1 EXO1 EXOC6 FAM107B FAM149A FAM43A FANCD2 FFAR2 FGF1 FGF12 FH FIRRM FKBP9 FLT4 FNBP1L FOXF1 FOXP1 G0S2 G3BP2 GABARAPL1 GABRB3 GALNT7 GAS7 GATA2 GBP4 GEMIN6 GLO1 GNPTAB GOLT1B GOT2 GP2 GPHRA GPX8 GRB14 GREB1 GSTM3 GSTM4 GTF3C4 GTSF1 GUCY1B1 H3-3B HBE1 HBEGF HLA-DOA HLA-DQB1 HLA-DRA HMMR HNRNPAB HSP90AA1 IAPP ID3 IDS IFI27 IFI44 IFIH1 IFIT1 IFIT2 IFIT3 IFT172 IGFBP1 IGFBP3 IGFBP5 IGFBP6 IL21R IL6ST IPO11 IPO9 IQSEC1 IRF2BP2 IRF7 ISG15 ISL1 ITIH3 ITPR1 JAKMIP2 KALRN KCND3 KCNV1 KDM5B KIF11 KIF20B KIF2A KLF3 KLHDC10 KLK2 KLK5 KLK7 KNSTRN KNTC1 KRT13 KRT16 KSR1 L1TD1 L3MBTL3 LAP3 LCN2 LEFTY2 LHFPL2 LIN54 LRRC15 LTBP1 MAMDC2 MBOAT2 MCM6 MED13L MELTF MIF4GD MKI67 MKLN1 MKRN1 MLKL MMP9 MN1 MPPE1 MPZL1 MTHFD2L MYO1D MYT1L NAALAD2 NADK2 NCAPD3 NEK2 NFIB NGFR NHLRC2 NIPA1 NOCT NSMCE1 NUP205 NUP58 NUSAP1 OAS1 OAS2 OLFM1 OTULIN PADI2 PADI4 PARP12 PARP14 PASK PBK PCGF3 PCNX1 PDE8A PDYN PECR PEX13 PGM1 PHACTR2 PHLDA1 PHTF2 PIP4K2A PITX2 PLCB1 PLK4 PLOD2 PNKD PNPLA7 POF1B POLE PRC1 PRDX1 PRELP PREP PRKCA PROSER2 PRPSAP2 PSD3 PSMD11 PTEN PTGER3 PTGIR PTGR1 PTGR2 PTRH2 PXDN PXYLP1 QSER1 RAB11FIP3 RAB23 RAB3IP RAC2 RALGPS1 RAP1A RAP1GAP2 REN REPS2 RGS2 RHOBTB1 RIC8B RIGI RIMKLB RNASE3 ROR1 RPS6KA6 RSAD2 RTP4 S100B S1PR3 SAE1 SASS6 SCN9A SELENBP1 SEMA4F SEPHS1 SERPINB8 SFTPC SGMS2 SHB SKP2 SLAMF1 SLC11A2 SLC12A2 SLC1A1 SLC37A3 SLC38A9 SLC39A8 SLC41A3 SLC43A3 SLC45A3 SLC46A1 SLC4A1 SLC6A2 SLC6A20 SLFN12 SLPI SLURP1 SMARCA1 SNRPN SNTG1 SNX10 SPATS2 SPICE1 SPP1 SPTBN1 SQOR SRPK1 ST3GAL6 STAC STAT1 STAT5B STIL STIM2 STMN1 STOML3 SUCLA2 SULT1A1 SUSD2 SV2C SYCP2 SYN2 SYT1 SYT7 SYTL4 TAC3 TBC1D31 TBC1D32 TDO2 TDRD7 TGFBI THRSP TIPARP TLCD3A TM4SF1 TMCC3 TMEFF1 TMEM107 TMEM132A TMEM92 TMPRSS15 TMPRSS2 TNFAIP1 TNNC1 TP53BP1 TRIM37 TRIP13 TRO TSPAN15 TSPAN18 TSPAN2 TTF2 TUBB4B TULP2 TYRP1 UBA2 UGDH UMODL1 UNC5B USP48 USP6NL VGLL3 VNN1 WASF1 WDHD1 WDR35 WDR5 WFS1 WWC1 YAP1 ZNF266 ZNF503 ZWILCH
